Paper: PMC12041699
Source: Rummagene, which extracts columns of genes from supplementary tables. Genes are given as human symbols even where the study used another organism, and not in the table's order.

Column: sj-docx-3-sci-10.1177_00368504251336287.docx-0-Gene_name
Genes (7): ANXA2, CAV1, EGFR, GAB1, PTK2, SRC, STAT5A
